Source: Rummagene, which extracts columns of genes from supplementary tables. Genes are given as human symbols even where the study used another organism, and not in the table's order.

Genes (13): HLA-E, B2M, GPR146, CCL5, PRF1, IDO1, BTLA, CXCL10, CCL16, VSIR, CD4, CD40, DDX4
Column: Table2.XLSX-Sheet1-Unnamed_1
Caption: Click here for additional data file

Genes (11): CD58, HLA-A, TPO, CD19, IFIT1, GZMA, SELP, VSIR, PLAT, CD274, LAG3
Column: Table2.XLSX-Sheet1-Unnamed_2
Caption: Click here for additional data file

Genes (11): TGFBR2, IFIT2, CTLA4, TAP1, AHR, CCND1, CD70, HLA-C, CD8B, LGALS9, CD160
Column: Table2.XLSX-Sheet1-Unnamed_3
Caption: Click here for additional data file

Genes (8): PDCD1LG2, CXCL10, ICOSLG, CD244, LGMN, CXCL2, TNFRSF9, IFIT3
Column: Table2.XLSX-Sheet1-Unnamed_4
Caption: Click here for additional data file

Genes (9): CD274, ICOS, PLAUR, CXCL13, SLAMF1, IRF7, CCL14, HLA-DQB1, NECTIN3
Column: Table2.XLSX-Sheet1-Unnamed_5
Caption: Click here for additional data file

Genes (8): TNFSF14, HLA-DQB2, ISG20, CTLA4, CXCL9, AIM2, CD80, TGFBR3
Column: Table2.XLSX-Sheet1-Unnamed_6
Caption: Click here for additional data file

Genes (8): PDCD1LG2, HLA-DQA2, TNFSF15, IL11RA, HAVCR2, MMP7, MX1, GNLY
Column: Table2.XLSX-Sheet1-Unnamed_7
Caption: Click here for additional data file

Genes (8): CCL11, ICAM1, GZMB, LAG3, MX2, TNFSF18, TIGIT, HLA-DQA1
Column: Table2.XLSX-Sheet1-Unnamed_8
Caption: Click here for additional data file

Genes (8): LAIR1, MX2, IL4I1, HLA-A, IFNG, CD70, RSAD2, TNFSF4
Column: Table2.XLSX-Sheet1-Unnamed_9
Caption: Click here for additional data file

Genes (8): TNFSF9, CXCL9, TNFSF10, HLA-DMA, TNFSF8, TIGIT, IL12A, IL33
Column: Table2.XLSX-Sheet1-Unnamed_10
Caption: Click here for additional data file

Genes (6): ANXA1, HLA-DOB, CXCL12, IL12B, ICOSLG, TNFSF9
Column: Table2.XLSX-Sheet1-Unnamed_11
Caption: Click here for additional data file

Genes (5): KIR3DL1, IRF1, CXCL10, TLR2, HLA-DRB1
Column: Table2.XLSX-Sheet1-Unnamed_12
Caption: Click here for additional data file

Genes (5): PRF1, PLA2G2D, CD86, HFE, BMPER
Column: Table2.XLSX-Sheet1-Unnamed_13
Caption: Click here for additional data file

Genes (5): PDCD1, ITGA2, STAT1, BMP8A, HLA-B
Column: Table2.XLSX-Sheet1-Unnamed_14
Caption: Click here for additional data file

Genes (5): TBX21, HLA-DRB5, LAIR1, CXCL11, MX1
Column: Table2.XLSX-Sheet1-Unnamed_15
Caption: Click here for additional data file

Genes (156): METAP1, ACO2, HSD17B4, AOC3, ERP29, BMPR1B, APEX1, HADH, EHHADH, CYP4A22, HAO2, ALDOA, ECHS1, GPD1, GPD2, ACAA1, ACOX1, GSTZ1, HPGD, DLD, FMO1, SUCLG2, PTS, CRAT, GAPDHS, CYP1A1, CPT2, ACOT8, SERINC1, G0S2, ENO3, ALDH9A1, FABP2, UROS, FASN, TP53INP2, PSME1, CEL, SMS, HMGCS2, ADH7, ALDH3A2, HSP90AA1, AUH, NCAPH2, HCCS, CA6, UROD, CYP4A11, CBR3, CD36, ACSS1, MLYCD, BCKDHB, RDH16, HADHB, ACADL, ALDH1A1, VNN1, MDH1, SLC22A5, GLUL, GAD2, IDH1, HSPH1, ALAD, FABP1, EPHX1, MAOA, LDHA, ACSL1, KMT5A, CA2, ODC1, ACSM3, FH, MIF, HSD17B11, UBE2L6, NBN, RDH11, BPHL, GRHPR, CBR1, SUCLG1, ALDH3A1, SDHD, ACSL5, UGDH, DECR1, ECI1, AQP7, HIBCH, SUCLA2, DHCR24, MCEE, IDH3B, HMGCL, ADSL, HMGCS1, ADIPOR2, HSDL2, PTPRG, D2HGDH, CRYZ, CIDEA, HSD17B10, LTC4S, PPARA, ACADVL, IDH3G, RAP1GDS1, YWHAH, GABARAPL1, ME1, SDHA, TDO2, SDHC, ADH1C, ENO2, PRDX6, ECH1, IDI1, AADAT, LGALS1, NTHL1, INMT, CPT1A, ETFDH, S100A10, ACADM, MDH2, PCBD1, PDHB, NSDHL, GCDH, REEP6, OSTC, CA4, ACOT2, H2AZ1, ACSL4, PDHA1, ACADS, MGLL, RETSAT, DLST, CD1D, ECI2, ELOVL5, CPOX, ACAT2, IL4I1, HSD17B7, BLVRA, ACAA2
Column: Table1.XLSX-Sheet1-Table_S1_The_Fatty-acid_related_genes
Caption: Click here for additional data file

Genes (18): FASN, PCBD1, ALDH1A1, ELOVL5, CYP1A1, CEL, GRHPR, AOC3, ECI2, PTS, OSTC, CBR3, RDH16, HPGD, MIF, ODC1, UBE2L6, LTC4S
Column: Table5.XLSX-Sheet2-Table-S3_The_Coefficient_of_the_Fatty-acid_genes_in_the_final_model
Caption: Click here for additional data file

Paper: PMC10097927
